Paper: PMC13589925
Gene lists read by software from the paper's tables and supplementary files (Rummagene). Names were converted to human gene symbols, whatever the organism studied; row order is not kept.

Column: mmc1.docx-0-Antibody
Genes (5): BCL11B, BDNF, GFAP, SOX2, TJP1

Column: mmc1.docx-3-Genes
Genes (8): BDNF, CCL17, CCL22, CCL7, GDNF, NGF, NLRP3, NLRP7

Column: mmc1.docx-4-Genes
Genes (6): BDNF, GDNF, IL17RA, IL17RB, IL4R, NGF
